Paper: PMC11793774 (part 20 of 25)
Gene lists read by software from the paper's tables and supplementary files (Rummagene). Names were converted to human gene symbols, whatever the organism studied; row order is not kept.

Column: ppat.1012456.s013.xlsx-Activated_DC-Unnamed_0
Genes (2130): GALC, CUX1, PDE4B, IQSEC1, SUCLG1, RPL18, NUP98, CD2BP2, ARID4A, ELOC, EIF2B3, SS18, KARS1, DIRAS2, GBP3, UHMK1, RNASE1, SRRM2, S100A4, CBL, RNF5, CFL1, PSMD7, DRAP1, GNPTG, TNNI2, RAB27A, ATP5MG, FABP5, CITED4, ZNF787, FBXW7, PSMB6, TIMM17A, AFF4, SIGLEC1, CCDC90B, TMED9, TARS1, PPM1A, OSTF1, TRA2A, LGMN, RPL10, RNF149, ATP5F1A, TNFSF13B, CCM2, UGP2, IFI35, SH3KBP1, CST3, CSE1L, RFXANK, PHF23, DUSP2, HDAC3, PKIB, PSMD3, PIP4K2A, VAT1, EIF2D, BRD2, HSPB1, ATP5MJ, RAB9A, MTRFR, GPR157, SCAMP3, APIP, BNIP3L, GSAP, PIAS2, H2AJ, ZRANB2, PANK3, GCN1, APBB1IP, RABEP1, NAMPT, CTSC, CREBBP, ARHGEF3, ATXN1, TMEM127, IFI27, LMBRD1, RNF216, MBNL1, PTPRC, CNPY3, DECR2, MYO1G, MZT1, MTHFS, THRAP3, SLC35A5, CLIC2, ETFA, EIF2S2, GPAT4, SPG11, DPY19L2, NPL, EIF4A3, HERPUD1, JPT1, SERPINA1, ILRUN, RPS28, EPS15, PLEKHA1, ACTG1, TBC1D2B, BORCS8, MRPL44, POLG, STK4, KMT2C, VMP1, TSPYL2, IL15RA, POR, TMBIM6, IL6R, CYB5B, LTV1, PARVG, CHCHD7, PFKP, TSR2, NDRG1, UBE2B, UPF2, MRPL39, TXNRD1, FANCL, ERO1B, UBE2D1, TM2D2, NCK2, RNF167, TOMM22, MCL1, SLC39A13, GPR137B, DEDD2, ZBTB46, NOD2, GOLGA4, MED21, KLF3, ST13, VPS8, HNRNPDL, MOB3A, PLEKHB2, CDK6, PRSS55, ABT1, RUNX3, RPS17, HOOK3, WWC2, CYTH1, RBM5, VWF, SLC16A3, SLAMF8, CTTNBP2NL, KMT2E, NDUFS1, SDF2, COL9A2, SENP2, CLEC2D, ILF2, SLC30A7, NCF1, CCDC107, IPO7, PSAP, RNF113A, NFKBIA, LBH, MRPL54, CPVL, ECE1, PAPSS1, AFF1, RNF121, RELT, CRIP1, PMAIP1, STAT3, AK2, SLC12A9, EIF3F, SERPINF1, FHOD1, NIPBL, SDCCAG8, NKPD1, RGS9, NDEL1, INTS6, TM2D1, RBBP4, TMEM123, GAPVD1, ELOF1, RXYLT1, ALYREF, SELPLG, DUSP1, HNRNPD, ZBED1, SDC4, INPP5D, TNFSF9, MAP7D1, NUP62, NOAZFP, NUCLEOLIN, AGO2, APEH, ACOT13, MPHOSPH8, PSMD11, USO1, GABRG3, RAMP2, SPTAN1, RBBP8, RALY, DNAI3, PDE7A, SLTM, BCAS2, VIRMA, EHF, SLC25A6, STMN1, OSTM1, IRF2, RTF1, NUB1, PARP3, SHARPIN, PRPF6, ELF1, PRMT2, PIK3CG, ARL8A, TMEM59L, CTNNBL1, SEM1, STAT2, AP2A1, TBPL1, GPR35, QKI, CREG1, PEBP1, LIMD2, HSPH1, B4GALT1, SAMD8, TM6SF1, VDAC1, RNF19B, ATF6, MAP2K1, CWC25, TRPV2, COX7A2, TMEM150C, NPM1, E2F4, ATP6AP1, PSMD2, RSF1, MSANTD1, MCFD2, ARL5B, CSRNP1, PSMB9, H1-3, BTBD6, FNIP2, CD274, CTNNA1, USP44, CTSH, UBAP1, ATP11B, PRKAA1, SAR1A, POLR2E, TRIM72, RAMP3, CAND1, RARRES2, NLRP1, CDC123, HSD17B11, PIK3R1, PGD, ARAP2, OLR1, PRR3, HERPUD2, HACD4, WDR74, ARHGAP22, EPAS1, DPAGT1, SPPL3, MT-CYB, DTD1, PFDN6, TRA2B, HES4, CD36, ORMDL2, HP1BP3, FIS1, CKAP5, CMC1, UBE2S, SIRAL1, RRP7A, MT-ATP6, MT-ND5, ZNF274, UCK2, G3BP2, ARID2, B3GALNT2, CEBPZOS, EID1, TCEAL4, PCK2, HSPA9, TAGLN2, NDUFB3, PSMA1, RPSA, CRYL1, TXNIP, ADIPOR1, ANK3, AP2S1, RIPK2, ZBTB20, PMM2, PRDM2, CHCHD2, PSMD9, PDLIM5, GTF2I, NDUFAF8, RAB11A, BANP, ADAP1, PGGHG, LIMS1, ZNF362, ADGRG6, SDHAF2, ZNF506, JUN, ADAM9, RRP15, CD63, ZNF93, SLCO3A1, RPS27A, ATP5F1D, CEP85, SAYSD1, SPART, ZFC3H1, ATF5, CSK, IGSF8, PSMB10, UBA52, CSDE1, TPGS1, CSF3R, KEAP1, FBXL5, AIP, EGFL7, PCNX1, IL4I1, OTUD5, CCDC12, MT-ND6, EMC6, DOCK2, ATG16L1, DNTTIP1, PEA15, CRNKL1, CCDC28B, MAVS, DAP3, TBC1D10B, PLEC, SLC41A1, IFI27L2, MANF, STX8, REPS1, CCAR2, ITSN2, NEDD9, LRRC8D, CMTM6, KDM5A, ST3GAL5, POLD1, NXF1, PMPCB, RGCC, MRPL28, SON, CUL1, LPP, FN1, BORCS7, GPSM3, STAG1, KYNU, ARRB1, EGLN1, SIPA1L1, NCSTN, SFPQ, PPM1B, NAGPA, IRF8, ELOA, PSMD6, EXOC6B, USP34, VPS72, ALDH16A1, MTDH, HNRNPM, SLC22A23, IMMP1L, CNBP, LXN, FUT7, TBC1D9, RGS1, H2AC20, DNAJC2, ATXN7L3B, UBE2L3, CALM3, ZGPAT, SYMPK, AZIN1, GET3, RCE1, MRPL53, IRF9, FCN3, LANCL1, ARF4, AKAP9, RBM39, S100A10, KDM6B, FDFT1, PUM2, ITGAL, BAIAP2, ARRDC2, LRP10, ANAPC16, PDRG1, SPINT1, ZNF331, FGD2, UBE2E2, PRKACA, GNPDA1, MPC2, RNF34, NUDT21, GPATCH8, PCM1, ETS2, RHEB, ZBTB7B, CSTF3, B4GALT3, DDX60, TIGIT, SP110, SPCS3, ANO10, SLC31A2, RRAGC, DPH2, POLR2G, NRP2, SARAF, BEND5, PRRC2C, COX5A, MTMR4, PFKL, CAB39, TBL1X, NUP214, NDUFS2, ITPK1, TCIRG1, CDC50A, IREB2, H2BC12, HMGXB3, IPO5, GON7, SELL, INSR, A4GALT, INHBA, TBC1D8, NOA1, EEF1G, VEGFA, YTHDC1, PTGS2, CGAS, SLC43A1, MED8, PFDN4, CHIC2, IFIT3, BLTP2, PYGB, DCUN1D4, RTN4, SRRM1, PDIA4, SRSF11, TMEM140, SNRPD2, MICB, PPP6R1, PHLPP1, CD70, ARHGAP31, TGFB1, PRKCB, CDK17, ARRB2, NUMA1, CDKAL1, PLAC8, RPS7, GPALPP1, APP, TUBB6, SBDS, ARGLU1, RLIM, FDX1, MED4, ATP5PD, CXCR4, CREB5, PPP1R11, EMC10, CD47, EIF3M, MPZL1, MICOS13, GPR183, MED13L, MT-CO1, FYB1, SIRAL2, TRIM24, CXCR3, SPTBN1, COPRS, ACTR3, IFI6, ARID4B, STK25, ATP2C1, CNN2, ZC3H10, DDOST, PANK2, TSC22D2, HSF1, BPNT2, RALB, VCP, ABR, NDUFA12, SOCS1, NT5C3A, HNRNPAB, PER1, ANKRD33B, LDHA, TNFRSF18, HMOX2, NHERF2, REL, DAZAP1, DUSP6, SMS, RPL32, TGFBR1, NAV1, PIM3, DDX17, FBXO27, RCSD1, SGK1, SLX1A, SERINC5, AP2B1, GADD45B, SKAP2, COPS8, NTAN1, CZIB, CREBL2, GNB1, SINHCAF, LRRFIP1, TMEM126A, ATG3, ZNF134, SYK, TALDO1, SPATS2L, GFER, GPBAR1, SLCO5A1, MIF, MRPL33, NPTN, MCTS1, RPL6, FOSB, ACTR2, TP53BP2, PRELID1, IL18BP, PCBP1, FGL2, HPGD, SLC30A4, IER3, UBR2, AUP1, SEMA7A, ATOX1, POLR1F, AGPS, MRPL17, PALLD, CNDP1, AKAP8L, DNAJB1, ATG12, SYNGR2, TSC22D3, SLC9A7, AP1AR, ITM2B, SNRPE, WWC3, CSTA, MOCOS, EIF4EBP2, TMEM243, ANXA6, PRPF18, SMOC1, JAK2, G0S2, MT-ND4L, ANP32A, PARK7, BCAP31, TAMALIN, BAZ1B, ARHGEF11, GAB2, VTI1A, PLPP6, MSMO1, NIBAN1, ALAS1, SCAND1, SCLT1, FADS3, PIGX, ST3GAL1, UBXN6, NFAT5, EPB41L3, TOX, JMJD1C, UBE2A, GPAA1, ZSWIM6, MED12, RAB8B, RPL27, SEC11C, ANXA2, LONRF1, HSP90AA1, DENND5A, DDX3Y, KATNBL1, UBXN4, PSMB1, SLC35B1, RRP36, EVI5, GBE1, SMAD4, NECAP2, PLAAT3, YBX1, BCL2L1, SRRT, MGLL, CENPV, DYNLRB2, CASP3, FSCN1, RAB32, PTPN1, RNF11, UBE2F, RP2, DDIT4, RAB21, ACTR1A, LMNA, SMG7, GSTA4, PNN, CDK14, OLA1, RAB10, ROR1, SERTAD1, CLCN5, CAP1, BLOC1S2, FAM241A, CD37, PHLDA1, LYN, TNRC6B, UBE2V1, TIFA, ISG20, TIMP3, P2RY8, CIB1, MCOLN3, TNFRSF11A, ZNF217, SYF2, NDUFS7, IL1R2, UBLCP1, SETDB2, GPR132, IRF4, EPSTI1, JAML, DEGS1, NUDC, COPS2, HBS1L, ZDHHC5, PSMA7, CHST11, ERLEC1, GPX4, KAT7, SURF4, KCMF1, CTSS, COQ10B, NINJ1, DNAJC15, UTP14A, RPS4Y1, MAF1, DERL1, EIF5, CD59, KLF11, KCTD20, SNAPIN, EMILIN2, VMA12, EIF3L, ITGB1, LRMDA, SETD3, CLASP2, BCL2A1, SUCLG2, FIBP, FKBP2, MAFF, TOB1, KLF6, RFTN1, EDEM1, GRHL1, PICALM, TMED2, PLAAT4, MAPKBP1, BID, CCL22, TSPAN14, MRPL38, FAM107A, HNRNPF, ARHGAP10, PDZD11, RPS27L, CCT8, FCHO2, ARID1B, CAPZA1, SNAP23, CD164, CASS4, BOD1L1, BCL2L2-PABPN1, PSMD12, DHX38, CERS2, SESN3, MMS19, SSR2, CSNK2B, NEK6, BTG2, MFSD12, FRMD4A, PPIP5K2, PDLIM1, SEMA4A, RAMAC, CUL9, CALCRL, AIG1, THEMIS2, RDH5, HDGFL3, ZNHIT1, ATP11A, DCTPP1, GLDN, SCPEP1, DYNC1H1, LAMP3, CNIH4, ASL, MMP25, TMEM131, RAB7B, DNAJA1, MARCKSL1, MT-ND2, MRPS6, H2BC5, MT-CO3, NOCT, ZYX, PARP8, NLRP3, GALNT11, CKLF, KDELR1, NPM3, EMP3, ADAM8, ADAM19, IL21R, GNAQ, CSNK2A1, RGS2, STAMBPL1, ANKRD12, ZFP36, SNX9, CSGALNACT2, STAT5A, MBD2, IRF7, ADGRE5, KLF2, ESCO1, NOL12, NXT2, HIGD2A, HMGA1, SPAG9, USP36, OXSR1, AFDN, TMEM131L, PRDX1, JAZF1, PRKAR2B, ZNF148, MT-CO2, CLCN7, ZFP36L1, RNF44, CD1B, MINK1, NIPA2, JAK1, RAB12, FCGR2B, RALA, HNRNPA2B1, SMIM15, NECTIN2, PLA2G4C, NUFIP1, YARS2, BAG3, CNPPD1, PRDX3, XRN1, NIPSNAP2, GLTP, IFFO2, ZFAND3, UQCRQ, FBXO7, IRS2, VRK3, FTSJ1, HECTD3, CASP7, SCD5, VTI1B, IRAG2, GLIPR2, PFDN5, SAT1, IQGAP1, KDM6A, COX7C, EPN1, ZMIZ2, RAB1B, NUCB1, EIF1B, HVCN1, STX11, LSP1, RRAGA, RASSF2, NAP1L1, BASP1, HSPA5, LACRT, COX5B, STAT1, ARL6IP4, TSPYL1, MALT1, PPM1M, ZFYVE26, CHORDC1, PIK3R5, UQCRC1, WASHC5, BCOR, NUMB, MT-ND4, ITGA4, APOE, ZNF384, ARHGAP32, RNASEH2B, LAMTOR4, ARF6, CMTR1, ZNF207, ERH, EFHD2, GANAB, TEKT1, EIF2B5, CCND1, WDR83OS, MTCH1, MAP1S, RUFY3, GADD45GIP1, NUP85, MYO1E, CD320, TERF1, SNX4, BMAL1, TOR3A, IFNAR2, PLA2G2D, GRK3, AGPAT3, SKP1, RPL9, RHOB, ACE, ARPC3, LAMP2, H2AZ1, EMC3, ROMO1, RIT1, TMEM167A, ARHGEF7, SLC17A2, YEATS2, ANKFY1, CCR7, MAZ, EZH2, FBL, ZBTB33, FLNA, PSMB7, IDO1, ABTB2, RBL2, CBLB, FOS, ZNF581, AK4, AHCYL1, UBE2L6, SRP54, TENT2, RPS5, CXCL10, GSTK1, SMG1, GCNT2, PUM1, SAR1B, BZW2, DARS1, HMGN3, ST7, FBXW5, ATG4B, LDAH, SH3BP5, COX6C, UTY, ATP6V1H, HNRNPU, ANTXR2, PLCD4, PPIB, SLC38A1, SRSF6, POLDIP3, KLF4, NOP10, ARID5B, WBP1, RAB5A, STIP1, KCNQ5, XYLT1, SIK3, TMEM97, GAS6, HRAS, GPX1, IGFLR1, ZFAND5, RIPOR2, RMND5A, KTN1, PHACTR2, HTR7, SLC19A2, CLEC2B, HINT3, RUNX2, SLC7A6OS, SEC24B, CTSB, TLE2, DDIT3, PTPRJ, CLASRP, TSG101, SLC9D1, LGALS3BP, ZC3HAV1, UNC93B1, GALNT7, PPM1G, SLC25A30, KLF7, ITGB2, PTPRM, DEPP1, HSD17B4, FKBP4, MFF, OXR1, DPYSL2, ABCG1, RGS10, RPL7A, WIPF1, RNF130, TLE1, ANKRD44, DYNLL2, DHX30, DMD, RANGAP1, CERS6, RBP7, MTSS1, NR4A1, TBC1D24, TMEM256, ORMDL1, NUP37, METTL9, IFNGR2, CRLF3, CPSF7, MSI2, ARFGAP2, PPP1R16B, INTS4, TUBB2B, SEC62, FOXO1, KPNA4, IL13RA1, ZDHHC6, YY1, EIF3J, SMDT1, IGSF6, WDR48, WDR13, CHD2, TRAF1, MYLIP, GLUL, PPP1R21, SLC25A10, DAPP1, CSF2RB, DCAF15, TRIR, MPLKIP, PAPSS2, UBE2D3, DAZAP2, NFIL3, CHST12, SPRED2, AGFG1, CDYL, MAP4K4, AREG, HNRNPK, HSPA4, HIPK3, PPP3CA, PHIP, GLG1, RGS6, SH2B3, ATP2B1, CYTIP, SORT1, XBP1, HR, TNFAIP3, TXNDC16, C10orf143, RAPGEF2, BCL2L11, GPN3, PECAM1, MTMR7, IPMK, HHIPL1, DCXR, DNM2, CD74, APBB2, LRCH3, OGFRL1, UBALD2, TYROBP, KLHL6, PSENEN, APOL2, NAGA, NFKB1, EXOC4, NUAK2, COX7A1, EXOC6, ZXDC, PPP1R18, BLVRA, UBR4, WASHC3, TNF, FNBP4, WASHC1, NCOR2, ADPGK, DDX3X, DIAPH2, FMNL1, CSNK1D, DDX5, NR4A3, SHTN1, SZRD1, CYSTM1, PPP1R15A, SCN2A, RSBN1L, CLTA, TRIM38, RPS12, DOK1, CITED1, TRPM7, SAMD4A, FBXO34, ADIRF, DENR, EHHADH, C1QB, TNFSF10, ACOT9, VPS4B, TKT, MIEN1, SDCBP, PLEKHO1, DDX6, USP22, FAM177A1, RAB5B, LAMTOR3, TANC2, HDLBP, MAGT1, ALOX5AP, RAB8A, JARID2, TRIOBP, ZNRD2, HINT1, CAPG, STK11, BTG3, BECN1, EHBP1L1, DAPK1, RNF144B, CYP2S1, RNF115, BMPR2, ACAP2, KIAA0232, PTP4A1, MITD1, TNFRSF6B, FRYL, LIMCH1, EXT1, KDM7A, CCT2, CALR, CISH, TIE1, CST7, RABGAP1, PSMA6, NUP58, OS9, CTSA, PLEKHJ1, PCCA, IKZF1, MIDEAS, POLR2F, ABI1, IDO2, PM20D2, PELP1, HEXIM1, ZCRB1, UBAP2, ESYT1, GRN, CRYBG1, TRIM11, RPL22, LRRK2, SOCS3, DHRS1, MRPL21, ABRACL, ARB2A, DENND1B, FBXW2, ACSL1, ANXA4, SFMBT2, SF3B2, DHRS7, SUPT4H1, RPS26, H1-4, TUBA1C, HNRNPH2, ZNF22, ATP5PF, PRELID3B, GNG2, TMC8, TRAPPC5, SRSF5, DNASE1L3, ME2, RB1, PMP22, CASP1, NFE2L2, ERGIC1, ASF1A, ISCU, CNIH1, ARHGAP1, AKR1A1, F11R, YPEL3, RSRP1, TENT5C, CXCL9, SCAPER, ATP6V0E1, GART, MANEA, GSPT1, SMNDC1, GABPB1, ZBTB10, SMCHD1, LASP1, HIF1A, DHRS3, RNMT, NCOR1, ATF2, ATP11C, VSIR, TBC1D4, EXOC1, ZNF267, NDUFS6, SOCS2, LAMP1, DOCK8, UBE2E1, TOLLIP, MAT2A, OGFR, MAP3K13, PYURF, ATF4, THG1L, LCMT1, TAF4B, APOBEC3A, DUSP5, ITGA1, SKIC8, RAD23A, NUP50, CD81, SLC25A39, SYN1, ATP5F1C, GRSF1, TSPAN33, PTPN18, ARL8B, RTN4IP1, EPRS1, KLF10, IFI16, TNFRSF1B, NMRK1, COX17, CSTB, TNIP2, GABARAPL1, NDUFV3, MRTFA, DCTN3, AKAP13, LONP1, YBX3, SRPRA, PDAP1, YME1L1, PRKRA, WSB1, CNTRL, HPCAL1, MRPL32, FBRSL1, BAX, NFKBID, IFNLR1, MZT2B, WDR44, KLF13, WAC, GLB1, COMMD6, TRPS1, EIF4B, AAMP, ANKRD13A, SF3A3, PRKX, ESYT2, SPG7, SF3B1, HIKESHI, H1-2, ANAPC13, RYBP, MCMBP, DDX18, B2M, PXDC1, DIAPH1, DDX54, EEF2, ST8SIA4, ABCC5, SQSTM1, PTEN, MYADM, SLC25A25, S100A6, CDK4, RBMS1, TECPR2, GTF2A2, SPSB1, JTB, TBCB, HCST, RPL36AL, BAZ1A, FNBP1, CLSTN1, SLC41A2, MARCHF7, SDHD, NSA2, KDELR2, CD9, CACYBP, SHOC2, DYNC1LI1, ST8SIA1, GAPDH, MAP3K8, COPS7A, LIMK2, PSME2, MGAT1, EIF3E, PDCD4, TMEM50B, APOL6, NAPA, NME2, VMO1, ETV6, SEPHS2, KIF2A, IMPA2, TCF12, TREML2, SRSF10, SF3A1, SNRPG, BRK1, IL7R, SLC15A3, FKBP1A, RPS6, HADHB, PRPF40A, TM9SF1, SMAD7, SEC63, EIF4E, UBL5, NOSTRIN, SUMO3, MT-ATP8, PREPL, ANKRD24, METRNL, BCL11A, BCL2, ATRAID, NOL7, CYP7B1, AP1B1, EMD, PDCD2, URGCP, RFX2, ORAI1, CXCL11, TUFM, RHOA, BRAP, UBB, FNBP1L, CDC73, PPDPF, ZNF644, RMP64, DYNC1I1, GSTM4, AHNAK, FOXO3, PPP4R3A, DDT, CLPP, PLEKHA5, LYPD1, MKRN1, TIMMDC1, ABHD12, NCOA7, MYL6, PTAR1, EIF4EBP3, SCIMP, USP3, ZC3H7A, MX2, CD38, SPEN, ETFB, FOSL2, PET100, KCTD12, MRPL46, GABARAP, CADM1, NDUFB2, GTF2F2, ARFGAP3, NGDN, RABGEF1, NCK1, ZSWIM8, OSBPL11, TGFBI, SMAP2, IL2RA, SERINC1, MANBA, PDHB, ATXN7, MEA1, COX19, IFT25, CARM1, N4BP2L1, ACLY, MAP2K3, SLC22A17, KCNQ1, APOOL, CBX3, SLC29A1, MRPS25, SLC4A7, RUBCN, CELA2B, VOPP1, HIP1, SLC25A36, LCOR, PON2, COMMD3, ZDHHC20, CHD4, ELF4, TMX1, ADA2, IGFBP4, PAXX, ASPHD2, TGIF1, RNASEH2C, NOS1AP, OGFOD2, PDCD5, DNM1, ATXN10, IGBP1, MT1E, ZNF410, LPCAT3, NRROS, KRIT1, UBA1, GALK1, EWSR1, DGKH, TMEM43, IRAK2, EAF2, CIC, RABL6, TPI1, WTAP, LCP1, SIKE1, MCOLN2, SLC4A1AP, ERAL1, PRPF8, PLEKHA2, LFNG, MAP4K1, KDM2A, POLR3H, CHST7, PPIH, ATF7, TUBB, RPS4Y2, PPP1R12A, KRAS, NFIC, BHLHE40, JUNB, RPL28, MED14, TMA7, NAA10, DYNLL1, RPL23A, NDUFA2, COMTD1, GBP7, EIF2AK3, CD33, CIMAP1B, PHF11, STAT4, SPOP, GATD3, UBD, SFTPA1, PELI1, PLK3, NDUFB8, DENND1A, RSU1, RPN2, HRH1, GPBP1L1, EIF3B, COX20, COX6B1, KAT14, RCOR1, BRWD1, SCARB2, RNF145, CLK3, TRAFD1, ENSA, LZIC, DCTN2, BST2, NDUFB11, SLC3A2, PREX1, ATP2B4, IKBKG, BAZ2A, AMZ2, SWT1, GGNBP2, COG2, USP9X, CDC42SE2, B3GALT4, TRIP10, CSNK1E, CD83, IRF1, IL10RA, ZNF706, SLC2A3, SMARCD2, ELMO2, VCF1, RRAD, BMS1, TWF2, ATF7IP, SYN2, KPNA2, COPB2, NIN, ATF3, TIGAR, ZNRF1, ALCAM, SHKBP1, RAB35, TMEM268, ENO1, THBD, STING1, MRPS23, CBX1, FUCA1, CYB5R3, TMEM176B, RPL8, RNPEPL1, MGAT5, ANKRD27, CIAO2B, ARHGAP26, RPL35A, SIAH2, PPM1K, VPS26C, TADA3, PGRMC1, EIF1AX, CCL17, MRPS18A, UTRN, TMSB10, NCOA3, NDC1, CD86, SNRPD1, CHN2, RPL4, NIT2, SPTB, GMFG, MRPS34, GSTZ1, FGFR1, SOAT1, RPS6KA3, ID2, MAN2A1, CLK1, RIN3, KHSRP, SLC9A8, ZNF273, BPTF, IDH3G, RASL11A, SRSF2, TXNDC11, WASF2, NXPE3, GADD45A, DENND4A, MDH2, NUDT2, COX7B, SLC35A3, HBP1, RAB31, QSOX1, LARP4B, MDH1, KIAA0040, CD52, ZMAT2, FAM53B, UBTF, SBF2, SQLE, RPS20, ANXA5, SMARCA4, TOMM7, TAPBP, OSTC, SAAL1, ARL14EP, ATP5PB, MRPL18, MYH9, SAMD9L, ADAR, TERF2IP, CDK2AP1, SAP30BP, MTHFD2, GNAL, TTC7B, CBX4, PMS1, ABHD3, TMEM258, PHACTR1, RNF213, TNNT2, FLOT1, KPNA1, SLC6A6, ENPP1, MIDN, TRAK1, GRINA, STK3, RPL3, COMMD1, CHRNB1, LRRC59, THOC7, KCNMA1, PRCP, CHCHD3, FNDC3B, ERC1, UBXN1, ACHE, NFE2L1, INSIG1, ETV3, PIBF1, RBM33, MACO1, PQBP1, DNLZ, ANAPC2, MESD, HYI, MEF2A, MAP3K1, SFTPC, TIMP1, TSPO, CIRSR, TBCC, NCAPD3, GPR137, PNRC2, PAIP1, CREM, ETNK1, FNTB, TRIO, GNA13, TMEM87A, ANKMY2, NEURL3, ATP5F1E, AFF3, RAB30, CD58, PPP4R2, IL4R, IDH1, PIKFYVE, RBM25, ARL4C, CFDP1, SNRPA1, VPS13B, SRSF7, MBNL2, MACIR, TECR, RPL22L1, RAB11FIP1, IMPDH2, ARL2, RNF123, SPG21, USP46, TMC6, PHKG2, CORO1B, ABCC1, NAA38, RAPGEF1, CCNL1, ZDHHC8, CAMLG, SH3BP4, NASP, MX1, AP3B1, GDI2, DOCK11, POLR2D, NUP133, TREML1, TOMM70, BORCS6, SH3BGRL, CLNK, TTC19, ABHD17A, CELF2, SPR, SETX, SDF4, HLX, SMARCB1, AIM2, MTHFR, ASPSCR1, ADAM15, TIMCC, ELL2, AIDA, AIRE, TACC1, NXT1, CDK12, MT-ND3, PIK3AP1, SECISBP2, KRCC1, RASGEF1B, ACIN1, CD151, SLFN13, TCF4, PLCL1, SNRPA, STYXL1, PECR, FARP2, DELE1, RSRC2, RPL37A, CHFR, BBLN, ATP5MC2, ACTN4, PYM1, SNRNP27, CFLAR, DNAJB9, MAPK1IP1L, JDP2, CD80, HERC6, SFTPB, SEC23IP, MRPL50, EIF3G, SH3BP5L, SCP2, HTRA2, RAE1, ZEB2, MT2A, FNDC3A, KLF12, CFD, SEMA4D, PPP1CC, EAF1, DDX52, NDUFB5, CUL4B, DAP, CGRRF1, SBF1, RPS9, PTPN2, DNAJB6, TRIP12, TMED10, CD1E, MMADHC, TMBIM1, POLE4, JUND, GPR65, AKIP1, SERPING1, GRB2, ANKRD17, PSMA5, NUFIP2, APLP2, OTUD1, LENG8, RPL15, HINT2, PHB2, RPL39, AKR7A2, TFRC, MSRB3, CDCA4, MRPL34, CKS2, SIAH1, LGALS3, HYOU1, NADK, ATP1B1, VPS35, TRMT112, XPC, TGOLN2, ATL2, S1PR1, FAM107B, HEXA, RAB18, LRRC41, TNFRSF10B, GTF3C2, CSRP1, TBC1D25, USP15, SELENOF, ATP1B3, XPO6, VIM, TDG, IRAK3, PTPA, AKIRIN1, PSD3, RPS24, ZC3H12A, HGSNAT, ANP32B, CERT1, NR4A2, SSR1, SF3B4, HMGB1, RBBP6, PI4K2A, GARS1, HSPD1, RABGAP1L, PVR, RPL19, STX4, DDX39B, LPIN2, FOXN2, SPCS1, AK3, GLRX2, COA1, CHRAC1, TAF3, ST6GALNAC4, GDI1, ACKR3, RNF139, ZNF800, NGRN, CLIC4, CDC42, DCLRE1B, ACTB, SLBP

Column: ppat.1012456.s013.xlsx-Adventitial_Fibroblast-Unnamed_0
Genes (571): MRPL57, SP110, PARP6, NDUFB3, STAT3, H4C8, LSAMP, AGTRAP, MT-CYB, AKR1B10, COL1A2, TAX1BP3, URM1, AHCTF1, GBA1, EPB41L2, POLR1D, COL6A6, SPCS3, PSMB9, OGN, RPS4Y1, MSRB3, ST3GAL4, YBX3, NEXN, FOSB, MT-ND4, SPRY1, CST3, CDC40, NDUFA5, PCBD1, CCN1, MRTFB, CCN2, RBPMS, SOX4, MX1, EPHX1, EIF3D, DUSP1, MAP1B, SPARCL1, RGS2, RAB11A, CD14, GRIA3, ETS1, IGFBP6, ELAVL1, TXNIP, SPON2, NDUFB2, TAPBP, SCN9A, SLC66A3, BUD23, TAF1D, BSDC1, MYL12B, ITGA3, CCDC107, PPP1R15A, LUM, NAALADL2, CYTH3, C11orf96, ATP6AP1, EP400, CALU, GPNMB, IGFBP5, UQCRQ, B3GNT2, DKK3, IFIT2, MOXD1, SFRP4, OAS1, FGL2, ZNF451, YWHAE, JUN, USE1, SNRPG, CLU, MKNK2, RAMP3, TSPAN31, KLF6, GPC3, MRPS25, GAS7, CDV3, CPNE3, REEP5, MT1X, NFIA, DENND10, PTX3, PAM, IFI6, TIMM8B, ICAM1, THBD, EMC2, DAZAP1, GDF10, POP7, CHCHD2, SLIT2, FAT3, DNAJB6, TMEM59L, NPNT, LRPAP1, MAML3, IL16, EFR3A, EIF3F, DSTN, MT-ND3, GFPT1, ATP1B1, GBP3, ECRG4, TSC22D3, COL6A2, DEPP1, CDK4, TAF12, ITPRID2, BPHL, EIF2S1, HEBP2, DBNL, ZC2HC1A, CDK14, SPARC, CH25H, SGCD, DNPEP, IFI44, SLCO3A1, SUCLG2, TBCB, RARRES2, COL14A1, NDUFA12, THAP5, RGS16, FLYWCH2, USP14, UCHL1, IL13RA1, CALD1, NR2F2, GINM1, BRI3, ABL1, POC1B, GNG11, PDGFD, STK40, GSTM4, CFAP58, GLUL, ADORA2B, EVI5, PHLDA3, CAV1, MT-ND2, CAMLG, NFKBIA, TPM1, IFIT3, SLC29A1, SH3BGRL, IL15RA, TSPAN5, CYLD, IFNAR2, SFTPA1, C3, UBR1, SLC2A3, NAGA, PER1, HERC5, PLAAT3, EPSTI1, GAA, EGR1, RARRES1, UBE2J2, RPS20, MIA3, RALB, COL3A1, SPTSSA, IL33, BGN, MXRA8, MT-ND6, ZNFX1, ACTA2, RASSF1, GMPS, MFAP2, SH3GLB2, PSME2, RPS15, OLFM1, CYRIA, DNAJB1, SELENOF, PSME1, NDUFAB1, CEP85, PTPRG, THAP12, RAMP1, GSTM3, C1RL, GSTA4, FAM133B, TMEM106B, CACNA1C, APP, MCTP2, HSPG2, TRAK2, CFH, MAP2K5, ARHGAP28, ITM2C, CAST, CCN5, NR1D1, UBALD2, PPIG, SSR2, RPS24, CACHD1, PTGDS, TM9SF1, KLC4, IFI27, TMEM167B, NUCB1, SUB1, CLEC3B, NDUFA9, CLEC2B, YEATS2, OPTN, ASAH1, SRGN, LITAF, VDAC1, RHOG, FN1, MMP2, TMEM108, MYL9, PCDH15, CWC27, RAB5A, ARID5B, RASSF2, GUCY1A2, CSE1L, KCNS3, SHISA5, FNBP4, H2AC20, RPL37A, TMEM98, IGFBP4, CFD, CD44, MT1E, IFI27L2, CEBPB, JUND, SAMTOR, LDHB, APOL6, CP, THY1, TDO2, CSNK1A1, RIGI, IDH1, DHX9, MT-CO1, F2R, DST, ENPP5, SH3KBP1, CCL19, PRELP, ZNF706, COL6A3, ATP2A2, ATF3, SHC1, GPSM2, ID1, C7, WDFY1, MRI1, UBAC1, CD74, GLRX, GPX1, CRYAB, MRC2, COXFA4L2, MX2, CYP39A1, XAF1, ANGPTL4, TMEM106C, EIF3E, OGDH, TANK, MT2A, MAT2B, DCBLD2, CLEC11A, PELI1, F11R, TGFBR3, PRRX2, RAPGEF5, NDUFS2, GUK1, CCDC3, WTAP, IGF2R, CARD6, UBB, TUBB2B, TECR, LAMA2, ID3, BACH1, IFIT1, LEPR, PPL, NCBP2, TMEM128, ARHGAP18, ISLR, TMEM167A, SLC3A2, NRP1, DLG2, B2M, FDX1, MDM2, UQCRH, TRIB1, SMARCE1, GADD45A, KLF3, PLXDC2, CXCL3, VDAC2, IGSF10, APOD, SERPINF1, SLC8A1, QSOX1, CEBPD, OS9, ENPP2, ARHGDIB, CFLAR, TPM2, COL1A1, ADGRG6, CHL1, PTGR3, PID1, RUVBL1, KCNJ8, NDUFB8, KLF4, WFS1, TUBB, LSM4, VCAN, UBE2L6, RSF1, MTFR1L, IFT74, SLC43A3, SERPINE1, TPM3, ARL6IP4, THBS2, NCK2, ETFB, FBN1, MT-CO3, PODN, TMEM14A, CNTLN, SEPTIN7, NELFB, APOL2, ATP8A1, SLIT3, SEC61G, CHRNA7, STAT2, MT-CO2, PDIA3, GLYR1, RAP2B, CCDC80, VEGFD, APOC1, NENF, RNF213, GLT8D2, SULT1C4, TNNC1, NAMPT, NR4A2, TIPRL, TMEM87A, MIB2, ISG15, SMAD5, NOX4, RAB31, HIPK1, COX7C, FMOD, ADIRF, FKBP5, CYP1B1, METTL14, SGMS1, SAMD9L, JUNB, C1QTNF2, CD59, ADAMTS1, NDRG1, LGALS3, PCNP, POLR1H, TRIM21, LTA4H, ABCC9, ACTN1, NSA2, SKAP2, ZBTB16, FAM111A, MKRN1, COLEC12, MFGE8, SQSTM1, HSPB1, ELP3, GAS1, TPD52L1, TMEM109, EIF3L, RNASE1, MTHFD2, PIK3R1, PXDNL, JAK1, NEDD9, CISD2, WIPF1, SDC2, FOXO3, CALM3, FMO2, ADH1B, TXNDC12, ENY2, PEA15, SPCS2, SEMA3D, PDK4, ITIH5, LUC7L3, GSTK1, UBE2V1, PLAAT4, HTATSF1, SAFB, ARL6IP5, UBAC2, MT-ATP6, PF4V1, SEL1L, RBMS3, SOD3, CHI3L1, PLA2R1, CDC37L1, ARL2, LRP3, MCL1, MPDZ, ATP1B3, PHEX, MICOS13, UTP11, RPLP2, TBX4, SLFN5, FOS, RNF126, SNX33, ZFP36L1, MT-ND4L, JMJD1C, PDLIM2, DDB1, PSMB10, RGS5, COMT, ITPKC, COL5A1, HMCN1, OSR1, PTP4A2, PHACTR4, TIMP1, TIMP3, COX4I2, MT-ND5, SLPI, ME1, SENP6, TNFRSF12A, CDKN1A, ZRSR2, GPX3, PSAP, CSF1, TMEM14B, RGCC, RPSA, MRPL21, BCL3, PLD3, CCL2, VLDLR, MT-ATP8, ZGPAT, BCHE, TSC22D1, ZC3H10, CDK16, GEM, SOD2, ITGBL1, ETFA, IGFBP3

Column: ppat.1012456.s013.xlsx-Artery-Unnamed_0
Genes (386): ABRACL, BMX, ADORA2B, LAMA4, NCK1, NAP1L4, PUF60, RPS24, RAPGEF1, CIAO2B, ARL15, PPP1R15A, PDE4D, IGFBP6, RASSF1, MEF2A, TNFRSF12A, GIMAP8, RSRP1, DOCK9, SFRP4, PARD3B, ZCCHC24, TPM1, NPM1, BAALC, PRX, GADD45G, TXNRD1, STRAP, RAB31, SIPA1L2, PDE10A, ARHGAP26, APOE, EFNB2, PER1, CD82, MYRIP, COL4A1, PNN, AKT3, CCND3, ILK, PRKCH, MT2A, VPS37B, ASAP1, FN1, HIVEP1, ARRDC3, CTSB, RPL35, AMOTL2, SLC2A3, TAGLN, COL4A2, LRRFIP2, MAGI1, RRP7A, TRIM22, DDIT4, CALM3, CCSER1, FLNA, LAMTOR5, MX1, TMTC2, GSN, IFIT1, PCSK5, FUT8, FILIP1L, KCNIP4, P4HB, CD2AP, LTC4S, CHST12, PLCB4, CD74, PTGDS, FGL2, MT-ND4L, RPL23A, MYO1D, MT-CO3, MKRN2, AKAP12, H1-10, DUSP6, DNAJB1, CREG1, PDE1C, CEP85L, ANKRD37, EHD2, CCNH, CEMIP2, CCND1, BIRC3, IFIT5, ZFP36, RPSA, FNBP1, CLDN5, PHPT1, ARHGEF12, ZC3H10, MCF2L, GPIHBP1, GJA4, RIGI, ZDHHC3, ALPK1, LRRC32, ATP13A3, TANC2, MYO10, C7, TPM4, ACTG1, JUNB, MT-ND5, HBB, MAOA, TBC1D1, PREX1, FAM107A, PNMT, NUCB1, CCNYL1, PIK3CB, CLIC4, AREG, HEY1, HIPK2, SAMHD1, PNISR, F11R, TIMP1, ZRANB2, SOCS3, TMEM100, CEBPD, EMCN, SH3RF1, UTP11, INKA1, PPP1R9A, SELENOM, REV3L, MT-ND4, SFTPC, TXNIP, BMP4, CALCOCO2, HEG1, JUND, RASL10B, JMJD1C, AKR1B10, MINDY4, RPS4Y1, GAS6, TSPAN14, ZEB2, PRSS23, ACOX1, CYTH1, RPS20, VIPR1, FAM171A1, RPN1, ZFP36L2, DACH1, MAST4, CFD, XXYLT1, CHCHD2, FOS, PICALM, EPHA4, TUBB2B, GPR146, ENPP2, CD36, ZNF446, SORBS3, CXCL3, MT-CYB, SLC36A4, BBS9, SMARCA1, FAXDC2, IFI6, LUC7L3, TBC1D10A, PARVA, BMPR2, PDIA3, CDKN1C, LMNA, HSPA8, GAPDH, RGS5, TLL1, ABHD16A, HMBOX1, RGS7BP, MYL6, SERPINH1, BMPER, KLF9, VPS13C, UACA, SREBF2, MT-CO2, ADA, STARD3, PIK3R3, TRPC1, WWC2, MRPS6, XRN2, NCKAP5, RAMP3, FCHSD2, STX12, MT-ATP8, MTUS1, GCH1, ATP6V0E1, MT1E, SPARC, EDN1, CD46, MSX1, MT1X, DHX9, GPER1, EML4, AZIN1, IL7R, GSTM4, ZBTB16, EGR1, CRY1, ADAMTS6, DDX60, NDRG4, BMP6, RPS21, SERPINB6, HIF3A, FABP5, ARHGEF10, VCL, PARK7, HERPUD1, PRR16, VCAM1, FAM120A, RPL19, BTBD3, KLF7, MZT2B, IGFBP3, UNC5B, TM4SF1, RGCC, PMEPA1, HYAL2, POLR2I, CD69, CREB5, PLXNA2, PDLIM5, VMP1, PAK4, LCN15, S100A4, MCTP1, PLVAP, LTBP4, GATA2, ACE, WFDC1, DEPP1, SLC4A4, ITGA6, SAMTOR, MT-ND2, IFI35, FNDC3B, DLGAP4, SKAP2, GPBAR1, SPARCL1, ARGLU1, JUN, TNNC1, NFKB1, CLEC14A, CAVIN2, IFI27, KIAA1217, RPS6KA3, IGFBP4, IFIT3, PGK1, SEMA6A, SOX4, CHSY1, CHD4, ANGEL1, CNN3, ADGRL4, IER5L, FLNB, HSPH1, SMURF2, TFPI, ARL4A, ERBIN, MXD4, SEPTIN7, PLPP1, ENAH, S1PR1, ITGAV, ABCG2, CLK1, DDX39A, CRIP1, STK38L, NUAK1, SKIL, HRH1, FAM167B, MT-CO1, USP9Y, FOSB, LIFR, TSC22D2, SHROOM1, BST2, NDST1, RBPMS, ATL2, ITGA9, PLEKHO1, ARHGAP32, TSC22D3, MYO1E, SLC27A5, RALA, CALD1, RNASE1, EHD4, MT-ND6, FKBP5, IL1R1, CLU, TCF4, LPL, RNF144B, PELI1, NUP160, ESAM, HTR4, PLXDC1, SMAD6, UTY, ZSWIM6, RNF115, EIF3J, ESYT2, ID2, SERPINB9, PDE4B, SHROOM4, AFF3, GIT1, CDK17, MGST2, EMP2

Column: ppat.1012456.s013.xlsx-AT1-Unnamed_0
Genes (420): CCT6A, RNASE1, KLF2, PEBP4, CCT5, RPS16, DAPK1, FAM177A1, SLC25A10, UBL7, MRPS6, THOC7, RPS20, ID2, APH1A, RPL15, GSTM4, PON2, MYLIP, ETFB, BRI3, JUND, LMOD1, CCDC50, GSTK1, GMFG, RPL35, CTSH, CIB1, RPS2, ACAA2, ARF5, SH3BGRL, NSG1, BAIAP2, GAPDH, CA4, LMAN2, PARVA, RAN, ECHS1, SFTPC, RNF181, AKR1C1, KIFC3, SNRPD3, TMEM160, CCN1, SNRPG, NFKBIA, POLD2, RPL37A, GNB2, PSME2, OAT, RPS13, AGER, EPAS1, RPS9, ELOVL5, PIN1, HSDL2, EIF3H, SLX1A, SERPINB6, JAK1, EIF4B, ASPSCR1, METRNL, CFDP1, JPT1, RPS21, CALR, OSTF1, RPLP2, SFTPB, PGAM1, TSTD1, UBL3, RPLP1, CCT3, HMGB1, MGP, STN1, NIPSNAP2, HNRNPH2, RPL23, WASL, DNAJA1, NUCLEOLIN, SYNGR2, PNP, RPS3A, EIF3M, PDCD4, RPL13, IFI6, UBA52, BZW1, CAPZA2, MBNL1, ACTB, RSL24D1, SLC29A1, SYNE2, RHEB, LSM7, COL4A3, TUBB, RPL4, PSME1, SRGN, TMEM125, ELOA, ENO1, RSRP1, DNM2, MT-ATP8, CD74, TIMP3, HPCAL1, PHPT1, PDHB, RPS18, PDLIM2, ZBTB16, SCNN1A, SEM1, EMP2, SEPTIN2, CAP1, TSC22D3, AQP5, CRB3, PRR13, PTPN1, RASSF1, CREG1, CEBPB, LSM8, GPSM3, ARL2BP, MT-CO3, RPL35A, RGCC, UNC13D, RNF7, AOPEP, FHL1, RAMP3, MINDY4, ARHGDIB, PRMT2, PSIP1, GADD45B, GRK3, NXN, RPS8, HNRNPR, PPIA, H1-4, CAPN2, RWDD1, MAB21L4, TNS1, HNRNPA2B1, GPBAR1, RPS4X, ARHGAP21, IRX2, WDR13, CHCHD6, UPK3B, PRKCE, EZR, SPOCK2, GTF2I, ARPC3, KRT7, TPI1, AKR7A3, RPL19, ATP1A1, RPS12, BCAT1, RACK1, ANP32B, HSPD1, MAGI3, BCL2L1, APBB2, HMGN3, PLA2G1B, EEF1A1, ATP6V1G1, ZFP36, ANXA1, G3BP1, RPS26, VIM, RANBP1, DBI, HADHA, RPL32, SUSD2, ZFP36L1, WASHC3, TACC2, UBE2L3, NUDT3, MT-ATP6, RPL24, TUBA1A, JUN, TAGLN2, TRIM72, HNRNPC, NPM1, RPS6, RRAS, ARID4B, ATP5MC2, SPATS2L, COTL1, TES, PFKL, PSMB9, AFDN, ST6GALNAC5, RPL3, ZC3H10, RARRES1, LAP3, RPL27A, RPL10, HSPA8, RPS5, PTH1R, TAF10, RPL18, GTF2H5, ALPI, EEF1B2, RBMS2, CFL1, TPM4, IFI30, PPP2CB, ATXN7L3B, GAS6, MT-CO2, ERRFI1, RPL23A, LGALS3, TSPAN12, EEF1G, MRPL13, CANX, LMNA, MTURN, HPGD, RAB5A, FARP1, HCFC1R1, SEC62, RPL8, SLC25A43, RPL36AL, MXI1, CAB39, EIF3L, PSMB7, PTPRF, RPS28, NKX2-1, BTG1, RPL38, ADORA2B, RBM8A, ZFAND6, TMEM123, AK3, PM20D2, S100A10, ACTR3, SFTPA1, RAP1B, RPS23, TNFRSF12A, PSMB8, PSMB6, GABARAPL1, RPL28, CBX3, MBD2, KGD4, PTTG1IP, CTSZ, ATOX1, BBLN, RBPMS, IGFBP7, TMEM191C, KHDRBS3, CYBA, ACTR2, FAM167A, SLC25A6, LPIN2, RNF167, LIMCH1, RPS24, TFPI, GDI2, KRT19, PKDCC, RPL7A, RPSA, ITGB1, SNRPE, CST3, NME2, LGALS3BP, APPL1, CCNI, IFI27, YWHAZ, RPL10A, NR1H2, MAL2, MT1E, FOSL2, ATP5MC3, NDUFC2, SEMA3E, CHCHD2, ATP5F1E, NDUFB7, RPL39, KLF6, TATDN1, AGGF1, AGFG1, MT-ND4, GALK1, CAVIN2, H2AZ1, AIP, IL1RN, HNRNPA1, MRPL14, FAU, SELENBP1, SAT1, PSMB4, ATP1B3, SAMTOR, MT-ND5, SRRM2, RPL22L1, SUPT4H1, POLD4, S100A6, SFPQ, CLIC5, CYSTM1, DDT, LSP1, PIBF1, ZFAND5, RGS5, MYO1C, B2M, XRCC5, BST2, RTL8B, ADIRF, RPL5, PDLIM1, SUB1, SYNJ2BP, PGK1, NEDD9, NUB1, ABRACL, YWHAB, CORO1A, GRB2, RPS7, COMT, SEC61B, SYBU, VMA22, PLAAT3, TPM1, CSRP1, TP53BP2, POLR2E, CEACAM5, MICB, PFN1, H2AZ2, CAV2, GSTP1, TMSB10, LDHA, RPS14, ID3, RTRAF, EEF2, PIP5K1B, MBIP, PER1, GCN1, CEMIP2, TXNIP, TPM3, FXR1, YJEFN3, SMARCA1

Column: ppat.1012456.s013.xlsx-AT2-Unnamed_0
Genes (257): LUC7L3, ATF3, GPC5, RSRP1, BAG3, MAST4, ZNF704, ZFAND5, LRBA, KITLG, SLC34A2, ID2, ELAPOR2, UBE2E2, ACAD10, GAPDH, EFNA5, CDON, MT-ND5, MLF1, LMO3, CFH, MCL1, PTPN13, RAB27A, USP9Y, SUPT3H, CLMP, SPRY1, MBD5, HBEGF, CP, INMT, CD9, COLEC12, CHL1, SSBP2, FILIP1, HSPA5, NLGN1, SNTB1, CDH18, SERPINE2, MINDY4, COL4A6, ZFP36, NECTIN3, CSRNP1, MID1IP1, CD63, ZBTB16, MAML2, NOAZFP, HMOX1, ALDH1A1, TTC28, OS9, SPIDR, AKR1C1, DDX5, UTRN, P4HA3, RBPMS, SC5D, NR4A1, GSTT1, RPL32, CAMLG, TMTC2, FAM184A, TTC14, IER3, CCNL1, SLC1A6, GADD45B, HERPUD1, UBB, ZBTB20, ARNT2, RPL37A, MIER2, TAFA2, MYBPHL, CMTM8, VARS2, PRKG1, STEAP4, COL4A5, ATP2B1, IFT57, RPS20, OXCT1, MZT2B, RBMS1, MYL9, MPST, MAGI1, SPARCL1, DBI, CST6, EZR, EGR1, ATP8A1, RGS16, SYN2, C3, TBL1XR1, AADAC, EFEMP1, AGR2, ROS1, TRIM5, JUN, HNRNPDL, IGFBP7, AQP5, GPC6, UBE2S, GSTA1, TOX, GPX4, CHCHD2, DNAJB1, CTSD, ATP6V1B2, DLG2, RASL11A, LRMDA, TBC1D5, MT-CO2, FKBP5, S100A9, MT-CO1, RAPGEF5, SAMTOR, GALNT13, S100A6, DUSP1, VMA22, BMP3, PARD3, NRP1, CACNA2D1, HSPB8, CD2AP, MT-ATP8, SCNN1A, CA12, ZC3H10, G0S2, BAMBI, C4BPA, RBMS3, ARNT, MT-ND6, ZNF506, MUC1, EPS8, MFSD2A, AUTS2, IFI6, PRKD1, CNIH3, DAB2, ETV1, ADORA2B, KLF6, VPS13B, PLXNA2, HBB, RPL23A, CLIC3, MT-CYB, FAM20A, GALNT12, UPK3A, SELENBP1, CADPS2, S100A1, TCIM, IGFL3, CACYBP, SLC22A3, DOCK8, ARHGAP35, EXOC6B, MT1E, CYFIP2, KIF13A, NFKBIA, UAP1, RBM26, ARHGAP24, PNISR, NHSL1, TSC22D3, JUNB, PIGR, SERPINB1, MBNL1, ASPSCR1, PPP1R15A, FOS, TRIB1, RRAD, KLF10, EPAS1, FMO2, TMEM97, PZP, CSRP2, ENPEP, IL33, CCDC141, MALL, FOSB, ZNF385B, RGCC, DLC1, CD36, MGST3, TSPAN7, HP, TNC, MT-CO3, FNIP2, RALGAPA2, TRPM7, VEPH1, LDHB, TFPI, CTSC, PLIN2, CD74, MT-ATP6, S100P, RAP1GDS1, MRPL54, JAM2, MT-ND4L, SERPINA1, SLC39A8, MT-ND2, IGFBP3, NTN4, DOCK4, ACOT13, MT-ND4, OMA1, MUC20, HSP90AA1, PBX1, AGR3, COL4A3, JUND, ADIRF, AQP3
